Source: Rummagene, which extracts columns of genes from supplementary tables. Genes are given as human symbols even where the study used another organism, and not in the table's order.

Genes (705): ACADVL ACD ACO2 ACOT7 ACP5 ACSL4 ACTN4 ADCY3 ADD3 ADGRD1 ADGRG1 ADM ADPRH ADTRP AFAP1L2 AGAP4 AGAP6 AGAP9 AHR AICDA AKAP10 AKAP11 AKIRIN2 AKR7A3 ALDH1B1 ALDH8A1 ALDOC ALMS1 ANKHD1 ANKRD17 ANKRD28 ANKRD36B AP1S1 APPL2 AQR ARF1 ARG2 ARHGAP42 ARID1A ARID2 ARL2 ARRDC3 ASB2 ASH1L ASL ASMTL ASTN2 ATF3 ATF6B ATG16L1 ATOSA ATP6V1H ATR B2M B4GALT6 BAIAP2L1 BANF1 BAP1 BBX BCL11A BHLHE40 BIRC7 BLOC1S1 BNIP3 BNIP3L BRF2 BSPRY BTBD18 C11orf96 C1orf198 C2orf68 CA11 CAPG CAPNS1 CASP4 CASTOR1 CAVIN3 CBR4 CBX3 CCAR1 CCDC106 CCDC198 CCDC91 CCL20 CCL22 CCL4 CCL5 CCNC CCND1 CCR1 CCR6 CCR7 CCS CCZ1B CD22 CD226 CD300A CD47 CD48 CD53 CD69 CD70 CD80 CD82 CDC25B CDC37 CDC42EP5 CDCA7 CELF2 CEMIP2 CENATAC CENPH CEPT1 CETP CHAC1 CHAF1A CHCHD6 CHD8 CHD9 CKB CLEC2D CLHC1 CLK1 CLK4 CLNS1A CMPK2 CNTRL COL24A1 COL4A3 COL4A4 CORO1A COX17 CPNE2 CREB3 CRELD1 CRIP1 CRIP3 CRTC3 CRYGS CSF2RB CSRNP1 CTH CTSA CUX1 CXCL8 CXCR3 CXCR5 CYB5R2 CYB5R3 CYBRD1 CYTH1 DAP DCLRE1C DDHD1 DDX17 DDX41 DEPP1 DGAT2 DHRS3 DMXL1 DNAJC7 DNASE2 DOCK10 DOCK11 DOK4 DPYSL2 DSG2 DUSP1 DUSP2 DUSP3 E2F3 E2F8 EBF1 EBI3 EBLN2 ECH1 ECSIT EDEM3 EDN1 EGR1 EGR2 EGR3 EHHADH EIF3C EIF5A ELK1 ENAM ENO2 ENPP2 ENPP4 ENPP5 EP300 EP400 EPHX2 EPM2AIP1 ERMN ESYT2 EVL F8 FAM114A1 FAM13B FAM169A FAM174B FARSA FBLL1 FBXO17 FBXW4 FCF1 FDXR FEZ1 FHIT FHL2 FKBP1B FKBP9 FLOT1 FLOT2 FMNL1 FNBP1 FNBP4 FOS FOSB FOXP1 FSCN1 FSTL3 FUBP1 FYRD1 FZD3 G0S2 GADD45A GALM GATAD2B GCNA GEM GEN1 GIMAP7 GLDC GLT1D1 GLUL GNA15 GNG8 GNPDA1 GOLGA4 GOLGA8A GOLGA8N GPANK1 GPI GPR132 GPR18 GPR55 GPR84 GPT2 GRAMD1B GRAP GTF2F1 GUCY1A1 H3C7 HCAR3 HERC1 HES4 HIC1 HILPDA HINT3 HLA-DQB1 HMBOX1 HMOX1 HNRNPA3 HNRNPLL HNRNPU HOXB7 HPCAL1 HPSE HSF5 HSPB1 HSPBAP1 ICAM1 ID1 ID2 IDH3G IDNK IER3 IFI44 IFIT1 IKZF3 IL12B IL18R1 IL1B IL23R IL2RA IL2RB IL32 IL3RA IL40 IL4I1 ILDR1 INHBE INTS10 IPCEF1 ITGB2 ITPKA IZUMO4 JAKMIP1 JMJD1C JUN KANSL1 KBTBD4 KCNN4 KCTD5 KDM4C KDM6A KHDC4 KIF21A KIF2C KISS1R KLHL5 KLHL6 KLHL8 KMO KMT2A KNTC1 LAG3 LARP1 LARP7 LCORL LENG8 LGALS1 LGMN LMNA LPAR6 LRCH3 LRP8 LRRC23 LRRC31 LRRC37A2 LRRC69 LRRFIP1 LRRK2 LRSAM1 LTA LTV1 LUC7L3 MACF1 MAD1L1 MAL MAPK13 MARF1 MCC MCM2 MDN1 METRNL METTL3 MFSD8 MGA MGLL MIA MIA2 MMP7 MNMIP1 MSANTD2 MSC MSS51 MT1E MT1F MT1H MT1HL1 MT1X MTA2 MTMR9 MUC19 MVD MVP MYBPC2 MYCBP2 MYG1 MYH10 MZT2B N4BP2L2 NAA25 NAPEPLD NCF2 NCOA2 NCOR2 NDRG1 NEU1 NEURL3 NFAT5 NFATC2IP NFKBIE NFKBIL1 NGLY1 NIM1K NKG7 NKTR NOL3 NOMO3 NPIPA1 NR4A2 NRDC NSUN6 NUBP1 NUMB NUP153 OFD1 OGA OGT OR2B6 ORMDL3 P2RX4 PABPN1 PARP12 PARP14 PARP15 PDCD6 PDGFA PELI1 PEX10 PEX11A PFKFB4 PHACTR2 PHF11 PHLDA3 PIK3R6 PIM2 PIM3 PIR PKIG PKM PKN2 PLA2G4A PLAU PLAUR PLK2 PLTP PNISR POGZ POLQ POLR2E PPP1R15A PPP1R3E PRKCD PRKDC PRPF38B PRRC2C PRRG4 PSMB7 PSMC3 PSTPIP2 PTAR1 PTCD3 PTEN PTGR1 QPCT RAB11FIP2 RAB11FIP3 RAB12 RAB13 RABGGTA RAC2 RALGAPA2 RAP1GAP2 RAPGEF2 RASEF RASGRP1 RASSF4 RBM25 RBM39 RBM5 RBM6 RBMS1 RELCH REV3L REXO4 RFLNB RGS2 RGS3 RHBDD2 RHOH RHOQ RHOV RICTOR RNPC3 RPA4 RPL27A RPS11 RPS24 RPS27 RRAD RSAD2 RSKR RUFY3 RXRA SACS SAMD9 SAMD9L SARS2 SATB1 SAXO2 SCAF11 SCAF4 SCGB3A1 SCML1 SDC4 SDSL SEC24D SEC61B SELENOM SELL SELPLG SERPINB10 SERPINH1 SERTAD1 SERTAD3 SETD5 SF1 SF3A2 SGPP2 SHF SHISA8 SLC12A8 SLC15A2 SLC15A3 SLC16A10 SLC19A2 SLC20A1 SLC25A1 SLC25A39 SLC25A53 SLC26A6 SLC2A3 SLC38A9 SLC3A2 SLC8A3 SMARCC2 SMCO4 SMG7 SMIM3 SMN1 SNRNP200 SNX12 SNX8 SOCS2 SOCS3 SORL1 SOS1 SOX9 SPAG4 SPATC1L SPDYE2 SPEN SPINT2 SPOUT1 SREK1 SRGAP2C SRM SRRM2 SRSF4 STAG3 STIM1 STIP1 STK4 STRBP STX11 SUMF2 SV2A SYCP2L SYNE2 SYNGR3 TACC1 TAF15 TAF1D TAF9B TARDBP TASL TASOR2 TBC1D4 TCN2 TEFM TENT2 TENT4A TGFBR3 THEMIS2 THOP1 TIGD1 TIMP1 TK1 TLCD3A TLE6 TMEM107 TMEM181 TMEM260 TMEM267 TMEM45A TMEM9 TMOD1 TNF TNFAIP2 TNFAIP6 TNFRSF10B TNFRSF10D TNFRSF18 TNFSF4 TNFSF9 TNIP2 TNIP3 TOM1 TOP6BL TRA2A TRAF3IP3 TRAPPC10 TRIB1 TRIB3 TRIM13 TRIM16 TRIM33 TRIM56 TRIM6 TRIM66 TRIP12 TRIP6 TRMT13 TRPS1 TRPV2 TSC22D4 TSHZ1 TSPAN33 TTC14 TUBB2A TUBB2B TUG1 TUT4 TUT7 TXK TYW3 U2AF1 U2SURP UGP2 UGT8 UPB1 UPK1A URGCP USP34 UTP20 VAV1 VDR VEGFA VLDLR VMP1 VPS13C WDFY2 WDR11 WDR18 WNT10A WWC3 XAF1 XKR6 XPO1 XRCC2 XRCC5 XYLT1 YBX3 ZBTB11 ZBTB18 ZBTB20 ZBTB24 ZBTB32 ZCCHC7 ZDHHC13 ZDHHC14 ZFAND6 ZFP3 ZG16B ZHX2 ZMAT1 ZMYND8 ZNF112 ZNF117 ZNF12 ZNF121 ZNF205 ZNF207 ZNF224 ZNF260 ZNF275 ZNF300 ZNF302 ZNF431 ZNF439 ZNF493 ZNF519 ZNF532 ZNF566 ZNF580 ZNF595 ZNF652 ZNF667 ZNF700 ZNF721 ZNF75A ZNF780A ZNF782 ZNF791 ZNF800 ZNF827 ZNF83 ZNF862 ZNF879
Column: pone.0299912.s001.txt--id

Genes (175): ADCY3 ALDH1B1 ANKRD28 ARF1 ARG2 ARID1A ARID2 ASL ATP6V1H BANF1 CASTOR1 CCL20 CCL22 CCL4 CCL5 CCND1 CCR1 CCR6 CCR7 CD47 CD80 CDC37 CDCA7 CEPT1 CETP CHD8 CHD9 CMPK2 COL4A3 COL4A4 CREB3 CRIP1 CSF2RB CTSA CXCL8 CXCR3 DCLRE1C DDX17 DPYSL2 ECH1 EDN1 EGR1 EGR2 EGR3 EHHADH EIF3C EIF5A EP300 EPHX2 FBLL1 FDXR FHIT FHL2 FOS FOSB FSCN1 GADD45A GEN1 GLDC GLUL GNPDA1 GOLGA4 GPI GTF2F1 HIC1 HLA-DQB1 HMOX1 HNRNPA3 HNRNPU HPSE ICAM1 ID2 IFI44 IFIT1 IL12B IL18R1 IL1B IL23R IL2RA IL2RB IL32 IL3RA ITGB2 ITPKA JUN KANSL1 KDM6A LGMN LMNA LRRK2 LTA MACF1 MAD1L1 MAPK13 MCM2 METTL3 MGLL MMP7 MTA2 NAPEPLD NCF2 NCOA2 NCOR2 NEU1 NOMO3 NUMB NUP153 OGA OGT PDCD6 PDGFA PEX11A PKM PLAU PLAUR PLTP PNISR POLR2E PRKCD PRKDC PTEN RAB13 RBM25 RBM39 RGS2 RGS3 RPL23 RPL27A RPS11 RPS24 RPS27 RSAD2 RXRA SDC4 SEC24D SEC61B SELL SELPLG SF1 SF3A2 SGPP2 SMARCC2 SNRNP200 SOCS2 SOCS3 SOS1 SOX9 SPEN STIP1 STK4 SYNE2 TAF15 TAF1D TAF9B TARDBP TBC1D4 TENT4A TIMP1 TNF TNFAIP6 TNFSF9 TRIB1 TRIB3 TRIP6 TUBB2A TUBB2B UGT8 UPB1 UTP20 VDR XAF1 XPO1 XRCC2 XYLT1 ZCCHC7
Column: pone.0299912.s005.tsv--node1; pone.0299912.s005.tsv--node2

Paper: PMC10919650
